Paper: PMC11054952
Gene lists read by software from the paper's tables and supplementary files (Rummagene). Names were converted to human gene symbols, whatever the organism studied; row order is not kept.

Column: ncrna-10-00025.nxml-Table_1-Upregulated_mRNAs
Genes (9): ARHGEF26, CCDC106, CNTNAP3B, FBP1, GAGE7, KCTD12, PER3, SMOC2, ZNF44

Column: ncrna-10-00025.nxml-Table_2-Upregulated_mRNAs
Genes (9): BEST1, CREB5, FOXL2, GSE1, SLIT1, SPRR2D, SPRR2E, STAT6, TRPV6
